Gene lists read by software from the paper's tables and supplementary files (Rummagene). Names were converted to human gene symbols, whatever the organism studied; row order is not kept.

Genes (7): ALKBH5, AURKA, FTO, GAPDH, METTL3, STAG1, YTHDF2
Column: sciadv.adv7648_sm.pdf-1-Name

Paper: PMC12356235
